Paper: PMC13677927
Gene lists read by software from the paper's tables and supplementary files (Rummagene). Names were converted to human gene symbols, whatever the organism studied; row order is not kept.

Column: v1.xml-TABLE_2-Stress
Genes (10): CD86, DDR2, DPAGT1, EGFR, GLB1, KMO, KYNU, MAN2A1, ST6GAL1, UAP1

Column: v1.xml-TABLE_2-Radiality
Genes (10): CD247, CD4, CD86, CD8A, EGFR, ITGB2, LCK, PTPRC, SYK, VAV1

Column: v1.xml-TABLE_2-EPC
Genes (10): CD2, CD4, CD86, CD8A, GZMB, IL2RG, ITGB2, LCK, PTPRC, SELL

Column: v1.xml-TABLE_2-MNC; v1.xml-TABLE_2-Degree
Genes (10): CCR5, CD247, CD4, CD86, CD8A, IL10RA, IRF8, ITGB2, PTPRC, SELL

Column: v1.xml-TABLE_2-Closeness
Genes (10): BTK, CD247, CD4, CD86, CD8A, ITGB2, LCK, PTPRC, SELL, SYK

Column: v1.xml-TABLE_2-Betweenness
Genes (10): CD4, CD86, CD8A, DDR2, EGFR, ENTPD1, KYNU, PTPRC, RAC2, UAP1

Column: v1.xml-TABLE_3-Stress
Genes (10): CDC42, FN1, GAPDH, IL6, MYC, PTEN, RHOA, STAT3, TNF, UBC

Column: v1.xml-TABLE_3-Radiality; v1.xml-TABLE_3-Closeness
Genes (10): CCND1, FN1, GAPDH, IL6, MYC, PTEN, RHOA, STAT3, TNF, VEGFA

Column: v1.xml-TABLE_3-EPC
Genes (10): CD44, FCGR2C, GAPDH, IFNG, IL6, ITGAM, MYC, STAT3, TNF, VEGFA

Column: v1.xml-TABLE_3-MNC; v1.xml-TABLE_3-Degree
Genes (10): CD44, FN1, GAPDH, IL6, ITGAM, MYC, PTEN, STAT3, TNF, VEGFA

Column: v1.xml-TABLE_3-Betweenness
Genes (10): APP, CDC42, FN1, GAPDH, IL6, MYC, PTEN, RHOA, TNF, UBC

Column: v1.xml-TABLE_4-Gene
Genes (6): CDKN1A, CDKN2D, IFNG, IL2RG, PTEN, VEGFA
